Paper: PMC12363127 (part 2 of 2)
Source: Rummagene, which extracts columns of genes from supplementary tables. Genes are given as human symbols even where the study used another organism, and not in the table's order.

Column: 13046_2025_3466_MOESM1_ESM.xlsx-Table_S1_-_sgRNAs_from_screens-Unnamed_16
Genes (231): ACY3 ADAM20 AFF4 AGMO AGTRAP AK6 AKR1C3 AKTIP ANKRD7 ARMH2 ARRDC3 ATG10 ATRN ATXN7L3 BCAM BCOR BMP8A BOLL BRD1 BRD7 BRPF3 BUD23 C1orf159 C1orf21 C22orf42 C3orf62 C5orf22 C9 CASP8 CCDC171 CCK CCT7 CD1E CDKN1A CFAP119 CFAP20 CFAP410 CFP CHST7 CLASRP CNTNAP3 COL6A6 CPEB1 CREBBP CSK CUL4B CXorf38 CYP3A7-CYP3A51P CYP7A1 DEFB114 DKK4 DLK2 DMRTC1 DNAJB6 DNAJC28 EFHC2 EID1 EIF4G2 ERCC4 EXOC6 F2RL2 FAAH2 FAM47C FAXDC2 FBXO28 FOXG1 FRMD4B FTHL17 FZR1 GATA1 GBE1 GHRL GNA12 GOLGA6L2 GPR31 GXYLT2 H2BC13 H3-3A HBG1 HDAC2 HDAC8 HIBCH HMBOX1 HMGB3 HOXA13 ICOS JADE3 JAG2 JUN KCND2 KCNIP1 KDM5C KEAP1 KIAA1549L KIF18B KLF7 KLHDC3 KPNA1 KRTAP21-1 LARP4B LCMT1 LEPROTL1 LIMK2 LRRD1 LZTR1 MAGEB4 MAGED2 MAOB MAP2K4 MAP2K7 MAP3K11 MAPK9 MARK2 MCF2L2 MED12 METRN MEX3D MICAL2 MIXL1 MTIF2 NDP NDST2 NEDD9 NET1 NF1 NFIB NFIC NFX1 NSD1 OPN1SW OR10S1 OTUD5 PCGF5 PDLIM1 PDLIM4 PEPD PGA5 PHC3 PHOSPHO2 PHOX2B PIP4K2B PKD1L2 PKN3 PLA1A PLA2G12B PLEKHH1 PLXNB2 PLXND1 PNLDC1 POLA1 POU3F1 PPP1R1B PRXL2B PTEN PTPN12 PTPRM PUSL1 RASA3 RASSF7 RB1 RBM41 RECK RECQL RETN RLIG1 RMND1 RNF183 RNF41 RPL22L1 RSU1 SDK1 SEMA6A SETX SFRP5 SGPL1 SH3BGRL SH3D19 SH3RF2 SI SIGMAR1 SKA1 SLBP SLC28A2 SLC32A1 SMARCD1 STK11 STRADA STRAP STX6 SUN5 SYP TBATA TBC1D22B TBC1D7 TBPL2 TBX20 TCEAL1 TERF1 TGOLN2 THAP7 TIAL1 TM9SF1 TMEM132A TMEM150C TMEM236 TOP2B TPSAB1 TSPYL1 TSPYL2 TSSC4 UBQLN2 UGT3A2 UTP15 VCF1 WDR13 WDR88 YWHAZ ZC3H4 ZDBF2 ZFP30 ZFP36L2 ZFR ZNF143 ZNF284 ZNF32 ZNF524 ZNF558 ZNF592 ZNF687 ZNF713 ZXDB

Column: 13046_2025_3466_MOESM2_ESM.xlsx-Table_S2_-_Common_sgRNAs-Unnamed_1
Genes (137): AADACL2 ACRV1 ANKRD22 AP2A2 ARAP2 ARL15 ARRDC3 ATRN ATXN7L3 BBX BCOR BRD9 BRWD1 C1RL C22orf42 C5orf22 C5orf34 CBX7 CCL8 CDKN1A CEBPA CFAP20 CFAP97 CLASRP CLTCL1 COL6A6 CPEB4 DACT2 DDIT4 DERA DGAT2L6 DPP9 ELMOD2 ENTREP1 EPHA6 FAM228B FBXO28 FIBP FOXO3 FUNDC1 FZR1 GAP43 GGNBP2 GIGYF2 GPR31 GSK3B GSTT2B HDAC8 HDX HLA-B HMBOX1 HNRNPUL1 IPO8 JUN KCNMB3 KEAP1 KIAA1586 KLF3 LCE3C LCMT1 LIMK2 LUC7L2 LZTR1 MAGED2 MAN1A1 MAOB MAP2K4 MAP2K7 MAP3K11 MAPK9 MARK2 MB MECOM MEI1 MEX3D MYLK NFIB NFIC NRP1 NSD1 OR10S1 OR51Q1 PEPD PLA1A PLEKHA1 PLEKHH3 PMP22 PRB3 PTEN PTPN12 RABL6 RAC2 RASA3 RB1 RHBDD1 RHO RNASET2 RNF41 SCAF8 SDF2L1 SFRP1 SGTB SH2B3 SIDT1 SIK2 SLC43A2 SLC45A4 SMAD4 SMARCD1 SOX4 SS18 ST6GALNAC6 STK11 STOM STX19 STX6 TBATA THAP7 TIAL1 TNFRSF13C TNRC6B TOP2B TRIM42 UBQLN2 ZC3H4 ZDHHC23 ZFP36L2 ZFR ZNF100 ZNF395 ZNF410 ZNF551 ZNF558 ZNF592 ZNF81 ZNF880 ZXDB

Column: 13046_2025_3466_MOESM4_ESM.xlsx-SUPP_4A_-_Transcription_Factors-Unnamed_0
Genes (1628): ADNP ADNP2 AEBP1 AEBP2 AHCTF1 AHDC1 AHR AHRR AIRE AKAP8 AKAP8L AKNA ALX1 ALX3 ALX4 ANHX ANKZF1 AR ARGFX ARHGAP35 ARID2 ARID3A ARID3B ARID3C ARID5A ARID5B ARNT ARNT2 ARX ASCL1 ASCL2 ASCL3 ASCL4 ASCL5 ASH1L ATF1 ATF2 ATF3 ATF4 ATF5 ATF6 ATF6B ATF7 ATMIN ATOH1 ATOH7 ATOH8 BACH1 BACH2 BARHL1 BARHL2 BARX1 BARX2 BATF BATF2 BATF3 BAZ2A BAZ2B BBX BCL11A BCL11B BCL6 BCL6B BHLHA15 BHLHA9 BHLHE22 BHLHE23 BHLHE40 BHLHE41 BMAL1 BMAL2 BNC1 BNC2 BORCS8-MEF2B BPTF BRF2 BSX CAMTA1 CAMTA2 CARF CASZ1 CBLL2 CBX2 CC2D1A CCDC169-SOHLH2 CCDC17 CDC5L CDX1 CDX2 CDX4 CEBPA CEBPB CEBPD CEBPE CEBPG CEBPZ CENPA CENPB CENPS CENPT CENPX CGGBP1 CHAMP1 CHCHD3 CIC CLOCK CPEB1 CPXCR1 CREB1 CREB3 CREB3L1 CREB3L2 CREB3L3 CREB3L4 CREB5 CREBL2 CREBZF CREM CRX CSRNP1 CSRNP2 CSRNP3 CTCF CTCFL CUX1 CUX2 CXXC1 CXXC4 CXXC5 DACH1 DACH2 DBP DBX1 DBX2 DDIT3 DEAF1 DLX1 DLX2 DLX3 DLX4 DLX5 DLX6 DMBX1 DMRT1 DMRT2 DMRT3 DMRTA1 DMRTA2 DMRTB1 DMRTC2 DMTF1 DNMT1 DNTTIP1 DOT1L DPF1 DPF3 DPRX DR1 DRAP1 DRGX DUX1 DUX3 DUX4 DUXA DZIP1 E2F1 E2F2 E2F3 E2F4 E2F5 E2F6 E2F7 E2F8 E4F1 EBF1 EBF2 EBF3 EBF4 EEA1 EGR1 EGR2 EGR3 EGR4 EHF ELF1 ELF2 ELF3 ELF4 ELF5 ELK1 ELK3 ELK4 EMX1 EMX2 EN1 EN2 EOMES EPAS1 ERF ERG ESR1 ESR2 ESRRA ESRRB ESRRG ESX1 ETS1 ETS2 ETV1 ETV2 ETV3 ETV3L ETV4 ETV5 ETV6 ETV7 EVX1 EVX2 FAM170A FBXL19 FERD3L FEV FEZF1 FEZF2 FIGLA FIZ1 FLI1 FLYWCH1 FOS FOSB FOSL1 FOSL2 FOXA1 FOXA2 FOXA3 FOXB1 FOXB2 FOXC1 FOXC2 FOXD1 FOXD2 FOXD3 FOXD4 FOXD4L1 FOXD4L3 FOXD4L4 FOXD4L5 FOXD4L6 FOXE1 FOXE3 FOXF1 FOXF2 FOXG1 FOXH1 FOXI1 FOXI2 FOXI3 FOXJ1 FOXJ2 FOXJ3 FOXK1 FOXK2 FOXL1 FOXL2 FOXM1 FOXN1 FOXN2 FOXN3 FOXN4 FOXO1 FOXO3 FOXO4 FOXO6 FOXP1 FOXP2 FOXP3 FOXP4 FOXQ1 FOXR1 FOXR2 FOXS1 GABPA GATA1 GATA2 GATA3 GATA4 GATA5 GATA6 GATAD2A GATAD2B GBX1 GBX2 GCM1 GCM2 GFI1 GFI1B GLI1 GLI2 GLI3 GLI4 GLIS1 GLIS2 GLIS3 GLMP GLYR1 GMEB1 GMEB2 GPBP1 GPBP1L1 GRHL1 GRHL2 GRHL3 GSC GSC2 GSX1 GSX2 GTF2B GTF2I GTF2IRD1 GTF2IRD2 GTF2IRD2B GTF3A GZF1 HAND1 HAND2 HBP1 HDX HELT HES1 HES2 HES3 HES4 HES5 HES6 HES7 HESX1 HEY1 HEY2 HEYL HHEX HIC1 HIC2 HIF1A HIF3A HINFP HIVEP1 HIVEP2 HIVEP3 HLF HLX HMBOX1 HMG20A HMG20B HMGA1 HMGA2 HMGN3 HMX1 HMX2 HMX3 HNF1A HNF1B HNF4A HNF4G HOMEZ HOXA1 HOXA10 HOXA11 HOXA13 HOXA2 HOXA3 HOXA4 HOXA5 HOXA6 HOXA7 HOXA9 HOXB1 HOXB13 HOXB2 HOXB3 HOXB4 HOXB5 HOXB6 HOXB7 HOXB8 HOXB9 HOXC10 HOXC11 HOXC12 HOXC13 HOXC4 HOXC5 HOXC6 HOXC8 HOXC9 HOXD1 HOXD10 HOXD11 HOXD12 HOXD13 HOXD3 HOXD4 HOXD8 HOXD9 HSF1 HSF2 HSF4 HSF5 HSFX1 HSFX2 HSFY1 HSFY2 IKZF1 IKZF2 IKZF3 IKZF4 IKZF5 INSM1 INSM2 IRF1 IRF2 IRF3 IRF4 IRF5 IRF6 IRF7 IRF8 IRF9 IRX1 IRX2 IRX3 IRX4 IRX5 IRX6 ISL1 ISL2 ISX JAZF1 JDP2 JRK JRKL JUN JUNB JUND KAT7 KCMF1 KCNIP3 KDM2A KDM2B KDM5B KIN KLF1 KLF10 KLF11 KLF12 KLF13 KLF14 KLF15 KLF16 KLF17 KLF2 KLF3 KLF4 KLF5 KLF6 KLF7 KLF8 KLF9 KMT2A KMT2B L3MBTL1 L3MBTL3 L3MBTL4 LBX1 LBX2 LCOR LCORL LEF1 LEUTX LHX1 LHX2 LHX3 LHX4 LHX5 LHX6 LHX8 LHX9 LIN28A LIN28B LIN54 LMX1A LMX1B LTF LYL1 MAF MAFA MAFB MAFF MAFG MAFK MAX MAZ MBD1 MBD2 MBD3 MBD4 MBD6 MBNL2 MECOM MECP2 MEF2A MEF2B MEF2C MEF2D MEIS1 MEIS2 MEIS3 MEOX1 MEOX2 MESP1 MESP2 MGA MITF MIXL1 MKX MLX MLXIP MLXIPL MNT MNX1 MSANTD1 MSANTD3 MSANTD4 MSC MSGN1 MSX1 MSX2 MTERF1 MTERF2 MTERF3 MTERF4 MTF1 MTF2 MXD1 MXD3 MXD4 MXI1 MYB MYBL1 MYBL2 MYC MYCL MYCN MYF5 MYF6 MYNN MYOD1 MYOG MYPOP MYRF MYRFL MYSM1 MYT1 MYT1L MZF1 NACC2 NAIF1 NANOG NANOGNB NANOGP8 NCOA1 NCOA2 NCOA3 NEUROD1 NEUROD2 NEUROD4 NEUROD6 NEUROG1 NEUROG2 NEUROG3 NFAT5 NFATC1 NFATC2 NFATC3 NFATC4 NFE2 NFE2L1 NFE2L2 NFE2L3 NFIA NFIB NFIC NFIL3 NFIX NFKB1 NFKB2 NFX1 NFXL1 NFYA NFYB NFYC NHLH1 NHLH2 NKRF NKX1-1 NKX1-2 NKX2-1 NKX2-2 NKX2-3 NKX2-4 NKX2-5 NKX2-6 NKX2-8 NKX3-1 NKX3-2 NKX6-1 NKX6-2 NKX6-3 NME2 NOBOX NOTO NPAS1 NPAS2 NPAS3 NPAS4 NR0B1 NR1D1 NR1D2 NR1H2 NR1H3 NR1H4 NR1I2 NR1I3 NR2C1 NR2C2 NR2E1 NR2E3 NR2F1 NR2F2 NR2F6 NR3C1 NR3C2 NR4A1 NR4A2 NR4A3 NR5A1 NR5A2 NR6A1 NRF1 NRL OLIG1 OLIG2 OLIG3 ONECUT1 ONECUT2 ONECUT3 OSR1 OSR2 OTP OTX1 OTX2 OVOL1 OVOL2 OVOL3 PA2G4 PATZ1 PAX1 PAX2 PAX3 PAX4 PAX5 PAX6 PAX7 PAX8 PAX9 PBX1 PBX2 PBX3 PBX4 PCGF2 PCGF6 PDX1 PEG3 PGR PHF1 PHF20 PHF21A PHOX2A PHOX2B PIN1 PITX1 PITX2 PITX3 PKNOX1 PKNOX2 PLAG1 PLAGL1 PLAGL2 PLSCR1 POGK POU1F1 POU2AF1 POU2F1 POU2F2 POU2F3 POU3F1 POU3F2 POU3F3 POU3F4 POU4F1 POU4F2 POU4F3 POU5F1 POU5F1B POU5F2 POU6F1 POU6F2 PPARA PPARD PPARG PRDM1 PRDM10 PRDM12 PRDM13 PRDM14 PRDM15 PRDM16 PRDM2 PRDM4 PRDM5 PRDM6 PRDM8 PRDM9 PREB PRMT3 PROP1 PROX1 PROX2 PRR12 PRRX1 PRRX2 PTF1A PURA PURB PURG RAG1 RARA RARB RARG RAX RAX2 RBAK RBCK1 RBPJ RBPJL RBSN REL RELA RELB REPIN1 REST REXO4 RFX1 RFX2 RFX3 RFX4 RFX5 RFX6 RFX7 RFX8 RHOXF1 RHOXF2 RHOXF2B RLF RORA RORB RORC RREB1 RUNX1 RUNX2 RUNX3 RXRA RXRB RXRG SAFB SAFB2 SALL1 SALL2 SALL3 SALL4 SATB1 SATB2 SCAND3 SCMH1 SCML4 SCRT1 SCRT2 SCX SEBOX SETBP1 SETDB1 SETDB2 SGSM2 SHOX SHOX2 SIM1 SIM2 SIX1 SIX2 SIX3 SIX4 SIX5 SIX6 SKI SKIL SKOR1 SKOR2 SLC2A4RG SMAD1 SMAD3 SMAD4 SMAD5 SMAD9 SMYD3 SNAI1 SNAI2 SNAI3 SNAPC2 SNAPC4 SNAPC5 SOHLH1 SOHLH2 SON SOX1 SOX10 SOX11 SOX12 SOX13 SOX14 SOX15 SOX17 SOX18 SOX2 SOX21 SOX3 SOX30 SOX4 SOX5 SOX6 SOX7 SOX8 SOX9 SP1 SP100 SP110 SP140 SP140L SP2 SP3 SP4 SP5 SP6 SP7 SP8 SP9 SPDEF SPEN SPI1 SPIB SPIC SPZ1 SRCAP SREBF1 SREBF2 SRF SRY ST18 STAT1 STAT2 STAT3 STAT4 STAT5A STAT5B STAT6 TAL1 TAL2 TBP TBPL1 TBPL2 TBR1 TBX1 TBX10 TBX15 TBX18 TBX19 TBX2 TBX20 TBX21 TBX22 TBX3 TBX4 TBX5 TBX6 TBXT TCF12 TCF15 TCF20 TCF21 TCF23 TCF24 TCF3 TCF4 TCF7 TCF7L1 TCF7L2 TCFL5 TEAD1 TEAD2 TEAD3 TEAD4 TEF TERB1 TERF1 TERF2 TET1 TET2 TET3 TFAP2A TFAP2B TFAP2C TFAP2D TFAP2E TFAP4 TFCP2 TFCP2L1 TFDP1 TFDP2 TFDP3 TFE3 TFEB TFEC TGIF1 TGIF2 TGIF2LX TGIF2LY THAP1 THAP10 THAP11 THAP12 THAP2 THAP3 THAP4 THAP5 THAP6 THAP7 THAP8 THAP9 THRA THRB THYN1 TIGD1 TIGD2 TIGD3 TIGD4 TIGD5 TIGD6 TIGD7 TLX1 TLX2 TLX3 TMF1 TOPORS TP53 TP63 TP73 TPRX1 TRAFD1 TRERF1 TRPS1 TSC22D1 TSHZ1 TSHZ2 TSHZ3 TTF1 TWIST1 TWIST2 UBP1 UNCX USF1 USF2 USF3 VAX1 VAX2 VDR VENTX VEZF1 VSX1 VSX2 WIZ WT1 XBP1 XPA YBX1 YBX2 YBX3 YY1 YY2 ZBED1 ZBED11 ZBED2 ZBED3 ZBED4 ZBED5 ZBED6 ZBTB1 ZBTB10 ZBTB11 ZBTB12 ZBTB14 ZBTB16 ZBTB17 ZBTB18 ZBTB2 ZBTB20 ZBTB21 ZBTB22 ZBTB24 ZBTB25 ZBTB26 ZBTB3 ZBTB32 ZBTB33 ZBTB34 ZBTB35 ZBTB37 ZBTB38 ZBTB39 ZBTB4 ZBTB40 ZBTB41 ZBTB42 ZBTB43 ZBTB44 ZBTB45 ZBTB46 ZBTB47 ZBTB48 ZBTB49 ZBTB5 ZBTB6 ZBTB7A ZBTB7B ZBTB7C ZBTB8A ZBTB8B ZBTB9 ZC3H8 ZEB1 ZEB2 ZFAT ZFHX2 ZFHX3 ZFHX4 ZFP1 ZFP14 ZFP2 ZFP28 ZFP3 ZFP30 ZFP37 ZFP41 ZFP42 ZFP57 ZFP62 ZFP64 ZFP69 ZFP69B ZFP82 ZFP90 ZFP91 ZFP92 ZFPM1 ZFPM2 ZFTA ZFX ZFY ZGLP1 ZGPAT ZHX1 ZHX2 ZHX3 ZIC1 ZIC2 ZIC3 ZIC4 ZIC5 ZIK1 ZIM2 ZIM3 ZKSCAN1 ZKSCAN2 ZKSCAN3 ZKSCAN4 ZKSCAN5 ZKSCAN7 ZKSCAN8 ZMAT1 ZMAT4 ZNF10 ZNF100 ZNF101 ZNF107 ZNF112 ZNF114 ZNF117 ZNF12 ZNF121 ZNF124 ZNF132 ZNF133 ZNF134 ZNF135 ZNF136 ZNF138 ZNF14 ZNF140 ZNF141 ZNF142 ZNF143 ZNF146 ZNF148 ZNF154 ZNF155 ZNF157 ZNF16 ZNF160 ZNF165 ZNF169 ZNF17 ZNF174 ZNF175 ZNF177 ZNF18 ZNF180 ZNF181 ZNF182 ZNF184 ZNF189 ZNF19 ZNF195 ZNF197 ZNF2 ZNF20 ZNF200 ZNF202 ZNF205 ZNF207 ZNF208 ZNF211 ZNF212 ZNF213 ZNF214 ZNF215 ZNF217 ZNF219 ZNF22 ZNF221 ZNF222 ZNF223 ZNF224 ZNF225 ZNF226 ZNF227 ZNF229 ZNF23 ZNF230 ZNF232 ZNF233 ZNF234 ZNF235 ZNF236 ZNF239 ZNF24 ZNF248 ZNF25 ZNF250 ZNF251 ZNF253 ZNF254 ZNF256 ZNF257 ZNF26 ZNF260 ZNF263 ZNF264 ZNF266 ZNF267 ZNF268 ZNF273 ZNF274 ZNF275 ZNF276 ZNF277 ZNF28 ZNF280A ZNF280B ZNF280C ZNF280D ZNF281 ZNF282 ZNF283 ZNF284 ZNF285 ZNF286A ZNF287 ZNF292 ZNF296 ZNF3 ZNF30 ZNF300 ZNF302 ZNF304 ZNF311 ZNF316 ZNF317 ZNF318 ZNF319 ZNF32 ZNF320 ZNF322 ZNF324 ZNF324B ZNF326 ZNF329 ZNF331 ZNF333 ZNF334 ZNF335 ZNF337 ZNF33A ZNF33B ZNF34 ZNF341 ZNF343 ZNF345 ZNF346 ZNF347 ZNF35 ZNF350 ZNF354A ZNF354B ZNF354C ZNF358 ZNF362 ZNF365 ZNF366 ZNF367 ZNF37A ZNF382 ZNF383 ZNF384 ZNF385A ZNF385B ZNF385C ZNF385D ZNF391 ZNF394 ZNF395 ZNF396 ZNF397 ZNF398 ZNF404 ZNF407 ZNF408 ZNF41 ZNF410 ZNF414 ZNF415 ZNF416 ZNF417 ZNF418 ZNF419 ZNF420 ZNF423 ZNF425 ZNF426 ZNF428 ZNF429 ZNF43 ZNF430 ZNF431 ZNF432 ZNF433 ZNF436 ZNF438 ZNF439 ZNF44 ZNF440 ZNF441 ZNF442 ZNF443 ZNF444 ZNF445 ZNF446 ZNF449 ZNF45 ZNF451 ZNF454 ZNF460 ZNF461 ZNF462 ZNF467 ZNF468 ZNF469 ZNF470 ZNF471 ZNF473 ZNF474 ZNF479 ZNF48 ZNF480 ZNF483 ZNF484 ZNF485 ZNF486 ZNF487 ZNF488 ZNF490 ZNF491 ZNF492 ZNF493 ZNF496 ZNF497 ZNF500 ZNF501 ZNF502 ZNF503 ZNF506 ZNF507 ZNF510 ZNF511 ZNF512 ZNF512B ZNF513 ZNF514 ZNF516 ZNF517 ZNF518A ZNF518B ZNF519 ZNF521 ZNF524 ZNF525 ZNF526 ZNF527 ZNF528 ZNF529 ZNF530 ZNF532 ZNF534 ZNF536 ZNF540 ZNF541 ZNF543 ZNF544 ZNF546 ZNF547 ZNF548 ZNF549 ZNF550 ZNF551 ZNF552 ZNF554 ZNF555 ZNF556 ZNF557 ZNF558 ZNF559 ZNF560 ZNF561 ZNF562 ZNF563 ZNF564 ZNF565 ZNF566 ZNF567 ZNF568 ZNF569 ZNF57 ZNF570 ZNF571 ZNF572 ZNF573 ZNF574 ZNF575 ZNF576 ZNF577 ZNF578 ZNF579 ZNF580 ZNF581 ZNF582 ZNF583 ZNF584 ZNF585A ZNF585B ZNF586 ZNF587 ZNF587B ZNF589 ZNF592 ZNF594 ZNF595 ZNF596 ZNF597 ZNF598 ZNF599 ZNF600 ZNF605 ZNF606 ZNF607 ZNF608 ZNF609 ZNF610 ZNF611 ZNF613 ZNF614 ZNF615 ZNF616 ZNF618 ZNF619 ZNF620 ZNF621 ZNF623 ZNF624 ZNF625 ZNF626 ZNF627 ZNF628 ZNF629 ZNF630 ZNF639 ZNF641 ZNF644 ZNF646 ZNF648 ZNF649 ZNF652 ZNF653 ZNF654 ZNF655 ZNF658 ZNF66 ZNF660 ZNF662 ZNF664 ZNF665 ZNF667 ZNF668 ZNF669 ZNF670 ZNF671 ZNF672 ZNF674 ZNF675 ZNF676 ZNF677 ZNF678 ZNF679 ZNF680 ZNF681 ZNF682 ZNF683 ZNF684 ZNF687 ZNF688 ZNF689 ZNF69 ZNF691 ZNF692 ZNF695 ZNF696 ZNF697 ZNF699 ZNF7 ZNF70 ZNF700 ZNF701 ZNF703 ZNF704 ZNF705A ZNF705B ZNF705D ZNF705G ZNF706 ZNF707 ZNF708 ZNF709 ZNF71 ZNF710 ZNF711 ZNF713 ZNF714 ZNF716 ZNF717 ZNF718 ZNF721 ZNF724 ZNF726 ZNF727 ZNF728 ZNF729 ZNF730 ZNF732 ZNF735 ZNF736 ZNF737 ZNF74 ZNF740 ZNF746 ZNF747 ZNF749 ZNF750 ZNF75A ZNF75D ZNF76 ZNF761 ZNF763 ZNF764 ZNF765 ZNF766 ZNF768 ZNF77 ZNF770 ZNF771 ZNF772 ZNF773 ZNF774 ZNF775 ZNF776 ZNF777 ZNF778 ZNF780A ZNF780B ZNF782 ZNF783 ZNF784 ZNF785 ZNF786 ZNF787 ZNF789 ZNF79 ZNF790 ZNF791 ZNF792 ZNF793 ZNF799 ZNF8 ZNF80 ZNF800 ZNF804A ZNF804B ZNF805 ZNF808 ZNF81 ZNF813 ZNF814 ZNF816 ZNF821 ZNF823 ZNF827 ZNF829 ZNF83 ZNF830 ZNF831 ZNF835 ZNF836 ZNF837 ZNF84 ZNF841 ZNF843 ZNF844 ZNF845 ZNF846 ZNF85 ZNF850 ZNF852 ZNF853 ZNF860 ZNF865 ZNF875 ZNF878 ZNF879 ZNF880 ZNF883 ZNF888 ZNF891 ZNF90 ZNF91 ZNF92 ZNF93 ZNF98 ZNF99 ZSCAN1 ZSCAN10 ZSCAN12 ZSCAN16 ZSCAN18 ZSCAN2 ZSCAN20 ZSCAN21 ZSCAN22 ZSCAN23 ZSCAN25 ZSCAN26 ZSCAN29 ZSCAN30 ZSCAN31 ZSCAN32 ZSCAN4 ZSCAN5A ZSCAN5B ZSCAN5C ZSCAN9 ZUP1 ZXDA ZXDB ZXDC ZZZ3

Column: 13046_2025_3466_MOESM4_ESM.xlsx-Fig_4E_-_TFs_altered_with_Veh-TRANSCRIPTION_FACTORS_ALTERED_IN_MAP2K7-_-_CELLS_TREATED_WITH_COMBINATION_THERAPY_WHEN_COMPARED_TO_PLENTI_TREATED_CELLS
Genes (9): BCL6 DMRTA1 ETV5 FOS JUN JUND MYBL1 RORC SOX2

Column: 13046_2025_3466_MOESM4_ESM.xlsx-Fig_4E_-_TFs_altered_with_Veh-Unnamed_4
Genes (31): ARID3C ATF3 BACH2 DACH1 DLX4 DLX5 EPAS1 FOXJ1 FOXO1 HLF INSM1 ISL2 JUN JUND KLF7 MAFB MESP1 NKX1-2 NR2F1 NR4A2 SHOX2 TBX1 THRB WT1 ZBTB18 ZBTB7C ZNF165 ZNF488 ZNF496 ZNF703 ZNF750

Column: 13046_2025_3466_MOESM4_ESM.xlsx-Fig_4F_-_TFs_altered_with_drug-TRANSCRIPTION_FACTORS_ALTERED_IN_MAP2K7-_-_CELLS_TREATED_WITH_COMBINATION_THERAPY_WHEN_COMPARED_TO_PLENTI_TREATED_CELLS
Genes (61): ARID5A ATF3 BCL6 CAMTA1 CIC CREB3L1 CREB3L4 DLX1 DLX2 DMRTA1 DOT1L E2F8 ERF ETV4 ETV5 FOSL2 FOXO3 GRHL3 HEY1 HOXC10 HOXC13 IRF6 JUN JUND KLF11 KLF12 KLF6 MAFK MEIS2 MKX MSANTD3 MYBL2 MYC NR4A2 ONECUT2 RARA RORC RUNX1 RUNX2 SMAD3 SOX11 SOX2 SOX4 SPDEF TCF3 TGIF2 THRB UBP1 XBP1 ZBTB46 ZNF365 ZNF442 ZNF483 ZNF516 ZNF541 ZNF618 ZNF669 ZNF750 ZNF860 ZSCAN2 ZSCAN31

Column: 13046_2025_3466_MOESM4_ESM.xlsx-Fig_4F_-_TFs_altered_with_drug-Unnamed_4
Genes (56): ATF3 CIC CREB3L4 DMRTA1 ELF3 ERF ETV4 ETV5 FOSL2 FOXO3 GRHL3 HEY1 HOXA5 HOXC10 HOXC13 IRF6 JUN JUND KLF11 KLF12 KLF6 MAFK MEIS2 MKX MSANTD3 MYBL2 MYC NR4A2 ONECUT2 PGR RARA RORC RUNX1 RUNX2 SMAD3 SOX11 SOX2 SOX4 SPDEF TCF3 TGIF2 THRB UBP1 XBP1 ZBTB46 ZNF365 ZNF442 ZNF483 ZNF516 ZNF541 ZNF618 ZNF669 ZNF750 ZNF860 ZSCAN2 ZSCAN31

Column: 13046_2025_3466_MOESM4_ESM.xlsx-Fig_4F_-_TFs_altered_with_drug-Unnamed_8
Genes (107): AHR AHRR ARID3C ARID5A ARX ATF3 BACH2 BHLHA15 CEBPA CENPA DACH1 DLX4 DLX5 DMBX1 E2F7 E2F8 EBF4 FOXI3 FOXJ1 FOXM1 FOXN4 FOXO1 FOXO3 FOXP1 GATA5 GRHL3 HES2 HES6 HEY2 HLF HOXB2 HOXD12 HSF4 IKZF2 INSM1 IRX3 ISL2 JRK JUN JUNB JUND KLF11 KLF6 KLF7 L3MBTL3 LHX4 LMX1B MAFB MAFK MBNL2 MESP1 MTERF2 MYB MYBL2 MYC MYCL NFATC1 NFATC2 NKX1-2 NKX2-2 NR2C1 NR2F1 NR4A1 NR4A2 NR5A2 OSR2 PAX9 PGR PHF20 PLAG1 PRDM1 RARA RORC SCX SHOX2 SOX2 SOX4 SOX9 TBX1 TCF3 TCF7 TCF7L1 TEAD1 TFAP2B TFAP4 THRB TP73 XBP1 ZBTB18 ZBTB46 ZBTB7C ZMAT4 ZNF214 ZNF331 ZNF367 ZNF488 ZNF496 ZNF503 ZNF578 ZNF594 ZNF618 ZNF704 ZNF71 ZNF710 ZNF783 ZNF792 ZSCAN2

Column: 13046_2025_3466_MOESM4_ESM.xlsx-Fig_4F_-_TFs_altered_with_drug-Unnamed_12
Genes (73): AHR ARID5A ARX ATF3 BACH2 BHLHA15 CENPA CUX2 DACH1 DLX4 DLX5 E2F7 EGR1 ELF3 FOS FOSB FOSL2 FOXD4 FOXJ1 FOXN4 FOXO1 FOXP1 GRHL3 HES1 HES2 HLF HOXC4 INSM1 ISL2 JUN JUND KLF4 KLF6 KLF7 L3MBTL3 LEF1 MAFB MAFK MBNL2 MESP1 MTERF2 MYBL1 MYBL2 MYC MYCL MYCN NFIB NKX1-2 NR2C1 NR2F1 NR4A2 NR5A2 OSR2 PAX9 PLAG1 PRDM1 RORC SIX2 SOX4 SOX9 TCF3 TEAD1 TFAP2B THRB ZBTB18 ZBTB46 ZBTB7C ZFHX3 ZMAT4 ZNF214 ZNF488 ZNF608 ZSCAN2

Column: 13046_2025_3466_MOESM4_ESM.xlsx-Fig_4F_-_TFs_altered_with_drug-Unnamed_18; 13046_2025_3466_MOESM4_ESM.xlsx-Fig_4E_F_-_heatmap_of_changes-Unnamed_3
Genes (15): ATF3 GRHL3 JUN JUND KLF6 MAFK MYBL2 MYC NR4A2 RORC SOX4 TCF3 THRB ZBTB46 ZSCAN2
